Gene lists read by software from the paper's tables and supplementary files (Rummagene). Names were converted to human gene symbols, whatever the organism studied; row order is not kept.

Genes (7): MSH5, BAG6, CLIC1, C6orf47, GPANK1, PRB3, WHR1
Column: dddt-9-3231.nxml--Code
Caption: developed by spray-drying as observed by scanning electron microscopy (Figure 1). As shown in **Table 2**  Drug content, particle size, droplet size, and dissolution efficiency of the gelatin microparticle-containing self-microemulsifying formulations of dutasterideG1G2G3G4G5G6G7G8G9G10G11G12G13

Paper: PMC4484659
